Paper: PMC11297669
Source: Rummagene, which extracts columns of genes from supplementary tables. Genes are given as human symbols even where the study used another organism, and not in the table's order.

Column: 12885_2024_12737_MOESM2_ESM.xlsx-Table_S1-Unnamed_2; 12885_2024_12737_MOESM2_ESM.xlsx-Table_S2-Unnamed_2
Genes (10): ALK BRAF EGFR ERBB2 KRAS MAP2K1 MET PIK3CA RET ROS1
